Source: Rummagene, which extracts columns of genes from supplementary tables. Genes are given as human symbols even where the study used another organism, and not in the table's order.

Genes (10): GBP4, IFI27, HERC5, TRIM56, RSAD2, IFIH1, RIGI, IFIT3, MX1, ISG15
Column: fvets-08-659330.nxml--Gene
Caption: infection (IFNT vs. IFNT+HO, P < 0.05) (Figure 3). These results are summarized in **Table 2**  Summary comparison of the effects of KY1203 (KY) and Ho916 (HO) strains of ncpBVD-1 on gene expression by cultured bovine uterine endometrial cells, with or without IFNT stimulationISG15IFIT3RSAD2MX1GBP4HERC5DDX58IFI27IFIH1TRIM56

Paper: PMC8062762
